Paper: PMC8636031
Gene lists read by software from the paper's tables and supplementary files (Rummagene). Names were converted to human gene symbols, whatever the organism studied; row order is not kept.

Column: Table5.XLSX-Sheet1-Table_S5_Differential_genes_with_overlapping_gene_were_excluded_in_liver_tissues_of_MAFLD_patients_log2foldchange_0_5_or_-0_5
Caption: Click here for additional data file
Genes (929): ZNF165 NANS SLC7A7 LDLRAD2 CD163L1 TSPYL2 CHCHD7 NAMPT HOGA1 ACAA1 ZNF41 MRC1 LTBP1 MAFF ADAMTS17 COL4A5 RANGAP1 TAGLN2 SH3BGRL2 OXER1 PRPF38B TSPAN7 RC3H1 PVALB ITGB3BP SOCS1 XKR8 SCGN TENT4B SUSD3 TSPAN10 ABHD1 EPHB1 CLCN4 KLRD1 ZNRD2 MIDN GIMAP1 AKR1B10 ME1 C3orf85 ZNF248 FCGR2B PHYH FOXK1 NAGA MSR1 NPM3 LRRC3 BLTP1 FABP4 FAABTP SDF2L1 PATJ DMC1 ABHD11 TLN2 UCHL3 IRX3 PRKAA2 MBOAT4 EIF5A2 HM13 PLIN2 BLOC1S4 GDF3 ZNF618 EPB41L4A SPESP1 MRAS TOMM6 ZNF446 NTN3 ALDH1A2 CARMIL3 EEF1A2 VASN IER3 ZCCHC2 ARHGEF33 CKAP2L ROM1 TAX1BP3 SLC16A13 ATF7IP STAB1 UBIAD1 DPEP3 PGAP4 GIMAP2 PSPH BIVM TEX15 CDC42EP1 CDC42EP2 ERMP1 TIMM10 SORD PCYOX1 CCL14 ACADL IL33R DPH2 CDCA3 PHETA1 SLFN11 XIRP2 TMEM116 RRP7A SLC39A1 KCND2 NEBL FTCDNL1 F5 NKPD1 AIF1L SLC25A42 ALPL PARD3B GM2A YRDC KCNK13 EPOP PHLDA2 ALPK3 SLC25A1 GLDC CCL2 SPHK1 GMDS TUSC1 GDPD1 FABP1 C19orf73 HMGCS2 XDH GRAMD4 FDFT1 TRAPPC9 SIVA1 CAVIN2 GNL3 CBX2 IL10RA TRIM8 DAG1 NR3C2 HAMP NEIL3 CIB1 WBP1L THOC3 VSX1 LRRC28 NEURL3 IRAG2 BUB1B TAGLN3 ERAP2 SPATA18 PUS1 CCNB2 FKBP9 SPATS2 SRM PRR4 PWWP3B TIMP2 ATP2B4 GYG1 C11orf96 FTSJ1 TYMS MSH3 TXNDC16 TMEM63A NOL6 MT1A SELENOP NUTM2E TRPV3 H1-10 HADHB THADA PPFIBP1 TMOD1 NNT TMEM147 FCRL6 HMGA2 CUL7 FAM187A SLC10A1 ADRA1A FBP1 RAB8B DKC1 KLHDC10 ABCC5 L2HGDH WTAP CHRAC1 PRAMEF15 LRATD1 GPATCH4 SLC22A31 ALYREF SPATS2L IL13RA2 NPL SGK1 TATDN3 DPYSL4 MT1X CORO2B HPGD CA5B HEMK2 GTF2I PCDHGB3 ACKR5 C1orf162 KRTAP5-2 ZNF16 ERICH5 SRSF3 ACSL1 STXBP1 PANX1 LRRFIP1 CBLC ZFP14 HMMR GTPBP1 CAT PDCD5 HPD LYVE1 ZSCAN30 SLC30A10 FOXN4 TEK GPM6A SNORC UQCC4 SARM1 DNAJC12 ZNF138 SYCP1 SULT2A1 KCNH7 MELK TIMP1 DRAM1 BUB1 MT2A LHX9 FICD CNDP1 PDZK1 NF2 MRO FJX1 KCTD1 PDF KIF14 PECR HES1 CES3 DDX28 SIPA1L2 NIPA2 ESPL1 FRRS1 H1-0 PTMA IDH1 KLHL6 CPVL PPA1 CALU ZNF91 LBHD1 DNAJC5B GNGT2 INHA TMEM185B EIF5AL1 FRMD8 SC5D PDE4DIP CH25H PES1 PRR11 GSDMB FAM135A CD79B IFIT2 VAV3 CFAP61 APOA5 EDA OGDHL PRH1 MIF HOMER1 PGBD1 CCDC15 ACACB CCNH ARHGEF10 IL11RA RORB AGO3 ODC1 RADX MOBP PYCR3 TBC1D4 MARCHF7 MED9 PTCHD3 AKR1B1 EHD3 FHL2 F2RL2 TBX3 ELF3 DHFR HAAO ACOT4 CCNG2 KLRG1 RPS2 ADGRF5 DZIP3 NUDT6 MT1M RDH5 TIPE3 GSTA2 ZNF671 EFCAB13 FGF2 BHLHE40 PBDC1 ETS2 SHANK3 LIME1 SPOCK3 NXT1 DYNLT5 REEP1 IFT57 RAG1 DCDC1 ENO3 PMM2 TFPI MDM4 DENND4C CITED1 ACADM HSFX2 MICALL1 LPIN1 ABCE1 ACSL6 MTFP1 NPTX2 KLF12 ODAM CABP7 ZNF593 SLC35F3 ZKSCAN3 TNNI1 MLANA C2CD4A CLEC4G SLC7A8 KLHL32 ZNF460 CD72 SLC22A1 PIGN TM6SF2 YIPF6 BET1 XRRA1 RASD1 TANC2 MNT OTOF TMSB4Y ZNF251 ADA2 PRXL2A ATRNL1 GPR160 CLYBL TMEM177 ABHD6 MRTO4 TOP2A PTPN4 NUF2 RAPGEF5 EXD2 SEPTIN6 CNTN3 NFATC2 HELZ ZFAND2A PTPRT PHKG1 TRPC5 VPS41 MAD2L1 PMAIP1 PTGDR NKD2 TBC1D9 AMHR2 PDE6G GRAP PDE7B LSM8 SLC38A4 TENT5A TM4SF18 OAS2 GABRE GADD45B GRINA PXMP4 ENTPD5 PGLYRP2 RDM1 CYP4F12 LYRM1 NFKB2 PCP4 KCNK1 IFITM2 CHRNA4 HVCN1 EYA2 CTSH NDRG3 TMEM154 MYC KCTD14 F11 SEC61G KANK4 MS4A7 NBPF3 UTS2B CCL23 MYO7A FRMD6 CYFIP2 CDK6 HOXB7 EMCN SLC50A1 NDUFAF2 FAH SERPINE1 OLFM2 CPS1 PLCD1 MT1G EVI2A C1GALT1C1 NDC80 GAL3ST2 FBXO44 ATAD3A PLEK2 CALCRL TRANK1 DIO3 ZNF366 ADAMTS9 SF3B5 ELFN2 CORO7-PAM16 DLGAP5 SEC61B PRKAB2 MARCHF3 SERPINB8 CDC42SE2 PTPRO ZP3 ABRACL TMEM170B FPGS RAPH1 MT1B IGFALS FHIP1A CNTNAP2 EPHA4 CD300LG TMEM52 TEAD2 SV2B CREB3L1 ACBD5 XIAP VWA1 NCMAP SPINK5 IFIT3 HAO1 F8 PTGR1 MT1E SLC25A28 SLC16A7 ACSF2 ALKBH3 GSAP BIRC5 BPNT1 MAFK F2R ALDH5A1 GASK1A C1S SLC25A30 RASEF USB1 EFNB3 ALDH1L1 THNSL1 HGFAC IFITM3 GFPT2 USP51 STAB2 ANKRD55 GREB1 ZC3H10 NCAPD2 SRPRB PAPPA SCG5 AOAH SIRPA GUCA2B IL1B RHOJ ELOC DMRTC1B WDR31 RESF1 HMGB3 PLIN3 MANBA TLCD2 FUS ZBED3 GATA6 ASNS OOEP GALT NFKBIB PIGBOS1 WDR35 TEAD1 SNRPA1 NPY1R IMPG2 PCDHGA9 STX16 CRHBP HPS3 RELN CLTB KCNE3 KLB GPR153 UBALD1 PYROXD2 SORL1 ZNF440 CILP CD86 DPP4 KCNMA1 EXOC3L1 AMPD1 THBS1 PIMREG NR1H3 DUS3L SDC4 SLC37A2 PCDHGA10 IGIP GFAP PIERCE1 MS4A4A ANO1 UGT2A3 EWSR1 IFT43 FKBP1B ZNF524 MYO10 NR4A2 GOT2 CRISP3 MYT1 AMN PTGIR RFX7 ADGRD1 S100P SHB CPED1 ASPDH CPB1 BCAT1 RBAK-RBAKDN PSMG1 TM7SF3 CFAP298 CISH PKIB P2RY12 SLC2A4RG TMEM139 CFAP251 PIGA ETFDH SLC9A2 ZBTB46 ACP5 HDDC2 TNK2 KANSL1L MAP4K2 RASSF9 SLC51B MEGF9 SLCO2B1 ITGB7 MAP1LC3B2 PTPRH TIMM23B PRIMA1 RHOBTB1 ACSS1 SLC31A2 ZBTB47 RHEX ZNF425 MLXIP PDK2 SEC16B SLC3A2 ABCC6 KATNAL1 TMEM44 CPLX2 HNRNPDL LRRK2 TBC1D19 G6PC1 SCARB2 MAF SHC4 UHMK1 RARA GALNT14 LRP2 NEMP1 RRM2 DOP1B PTPRB TRPM7 ALDOB CHMP2B OR2A4 C20orf202 KRT23 ZNF680 TYMP FNIP2 YWHAB RCE1 NPIPA5 SLC25A20 HECW2 LIPA OIT3 SERTAD2 HNRNPA1L2 MERTK CAV2 KIAA1549 ARL5B CDC25C RNASEL HSDL2 EHMT2 ARMCX5 HSD17B3 ACTRT3 SLC51A PCDHAC1 RAPGEF2 CSRNP3 PABIR3 M6PR APOL5 RPH3AL CRELD2 CCNE2 SIK1 RAB42 NOL4 GIMAP5 DNASE1L3 HADHA NANOS1 RACGAP1 PDE2A BAAT LILRB5 SULT1E1 G6PC2 PPAN PPP1R10 PRRX1 PASK SYNPO2 PANK1 TOMM5 BMP8A UGT1A6 SPTBN2 ANO3 LYPD2 SDC2 PCLO LRRD1 PYHIN1 CLDN8 NAT1 MYOM2 PAK1IP1 MOCS1 ENTPD8 ZC3H12A IYD KIF20A IFITM1 PUS10 BDH2 CNKSR3 PTPRZ1 MLIP ACKR3 CLEC4M EEIG1 C1orf116 STARD8 BAIAP2 PGBD5 ZNF607 ZC3H11A CCNL1 KDR EVPLL ZDHHC9 TREM2 CDH13 ARF1 ST6GALNAC5 PKNOX1 ADM CFAP45 GPX8 PCDHGA8 ERAS SLC2A1 TM7SF2 PLAAT4 ZNF419 ZNF699 GCOM1 LRRC56 TLCD4 EEF2KMT ADRB2 IL11 BTG3 FGFR3 DCST2 ACRV1 RNF186 POC5 ABO MACROH2A2 SEMA7A IGSF10 UBXN6 ADAD2 CCDC85B MAB21L4 SLC30A7 ANKRD33B EXOSC4 SLX9 FRK PARP4 CCNA2 CLIC2 IRF4 GPR84 HSPA1L SMIM12 CYP2A7 CYP2C9 DRC8 CYP2J2 NOP16 GSTA1 GPAM CRX UBXN10 CHRDL2 PTX3 GPR135 CLEC18A SERPINA4 BTBD19 OR7D2 TEAD4 MYLK ABHD10 PTGES F12 BCL2L2-PABPN1 PBX4 RASSF6 CCDC74A REPS2 OAZ3 ITGAD DEPP1 CENPK DHRS13 SIGLEC12 TNFAIP6 ZSCAN26 ADAMTS4 SENP7 UGT1A10 SMN2 MOGAT2 RASL11A ZNF445 ESS2 PLK3 HPSE IL20RB AMACR KCNMB3 ZNF333 ACKR1 MSTO1 UCK2 TMEM169 NPR2 INPP4A CEACAM21 HS3ST2 SH2D5 DHTKD1 CHST9 NTN4 RNF126 MAB21L3 EFCAB7 IL15RA HSF4 LTV1 SGCB FGFR4 FAM120C FREM2 ADGRL4 KRTCAP3 AKR1D1 GRAMD1C DGLUCY DTNA FOXM1 PITPNM3 SEMA4G ITPRIPL2 NFATC3 CFAP74 ALPK2 UBAC2 ALG2 TARBP1 ERVFRD-1 CNBD2 NIPSNAP3A DBH NLRP11 SH3RF3 SQLE SYVN1 TMED6 MPDZ PHC2 KLHL36 UBE2T SREBF1 SRR

Column: Table5.XLSX-Sheet1-Unnamed_1
Caption: Click here for additional data file
Genes (935): GASK1A ABHD1 PRR11 CDC42EP1 ETFDH CHCHD7 ZBED3 AIF1L TSPAN10 CCNA2 ABO RASSF9 IL1B SERPINB8 MLANA PCDHGB3 THADA CFAP298 ADGRD1 USB1 IFITM1 IRX3 CFAP61 KCNMB3 HSFX2 FAM187A CES3 TANC2 GPAM LTV1 MYOM2 CD86 SYVN1 GPR153 SPESP1 F8 SLC51A KRTCAP3 WDR35 SHC4 BTG3 CYP2A7 RHOBTB1 FRMD8 VAV3 FOXM1 MELK ZNF524 SLC25A20 YWHAB MACROH2A2 TMEM154 STAB2 SLC30A10 F12 NPY1R ZNF618 ZCCHC2 KLHL36 AMPD1 FTCDNL1 HSD17B3 CA5B AMACR SDC2 PITPNM3 NPR2 PARD3B PSMG1 MLIP TLN2 CLDN8 IFITM2 RASEF PLIN2 MAFK FCGR2B ZC3H11A PRXL2A TEK ERMP1 HAAO WTAP CSRNP3 ADRA1A ABRACL SLC22A1 RAPH1 EMCN FAM135A KCND2 H1-0 MT1B MYO10 C1GALT1C1 PCDHGA9 PLK3 DNASE1L3 HNRNPDL ADA2 ZNF251 PTPRB CARMIL3 KLHL6 FAH BLOC1S4 SENP7 FAM120C OR2A4 ABHD11 CCNL1 ZNRD2 SERPINE1 UBALD1 VASN UBXN10 SLC22A31 RAG1 PLEK2 MIF ERAS CHRDL2 CUL7 OIT3 TREM2 ELOC SULT2A1 SORD SLFN11 NEBL CD79B CLIC2 IL11RA DRAM1 ARMCX5 CENPK F2R TNFAIP6 NF2 NPIPA5 IGSF10 ACP5 ACKR5 PES1 ALDH5A1 PRKAA2 KCNE3 SHB UCHL3 FGF2 PABIR3 KCNK1 F5 ACSL6 KLHL32 IGFALS ZSCAN26 PTGES MAB21L3 EEF2KMT FKBP9 FNIP2 SLX9 SEC16B CRELD2 GRAMD1C TRPV3 ZNF445 DPP4 NLRP11 RRM2 PRH1 PIMREG HOGA1 FRRS1 HPD SYCP1 LRRC3 CPB1 GMDS ZNF699 ST6GALNAC5 KIF20A CAVIN2 PTPRT CD300LG GFPT2 ARL5B PDZK1 ABCE1 FGFR3 ZBTB46 MRAS GRINA CDCA3 TBC1D19 AKR1B1 ACKR1 CYFIP2 ALYREF TENT4B MYT1 TOMM6 FUS ALDOB ABHD10 BCAT1 KANK4 THNSL1 LRRC28 PARP4 NPTX2 P2RY12 STX16 IGIP PPA1 UGT1A10 CCL14 SPOCK3 NR4A2 DLGAP5 SIVA1 ZKSCAN3 CAT TIMM10 TAGLN3 NOL6 ADAMTS9 PKNOX1 CHST9 CBLC FBP1 PTGIR BDH2 TYMS RELN DNAJC5B FAABTP CABP7 FBXO44 PPAN MSR1 PTPRH SEMA4G SLC2A1 AMHR2 UBIAD1 SLC39A1 PASK MT1G LIME1 DDX28 PMM2 H1-10 NIPSNAP3A FREM2 CRX PRKAB2 MAF RAPGEF2 HAO1 MIDN NANOS1 EXD2 KLRG1 IDH1 NAMPT NKPD1 HPSE GIMAP1 ESPL1 EEIG1 ROM1 ATP2B4 ANO1 EPHA4 PDK2 PATJ SPTBN2 SGK1 PHLDA2 STXBP1 PYCR3 EEF1A2 PGBD1 MT1E SLC3A2 CITED1 CKAP2L CD72 MLXIP ACAA1 TNNI1 GNGT2 NDUFAF2 NPM3 ACRV1 TRIM8 CLEC4G PAK1IP1 SRPRB KIF14 PTGDR SPHK1 CORO2B NCMAP PDE2A ACBD5 CYP2B6 DIO3 XDH SIPA1L2 SCARB2 NTN3 CCNG2 RPH3AL RAPGEF5 BET1 NR3C2 KRT23 TNK2 MAB21L4 GCOM1 MDM4 APOL5 ENTPD5 NPL TOMM5 SC5D IFITM3 GADD45B CCNB2 KRTAP5-2 EFCAB13 INPP4A EHMT2 XRRA1 ADGRL4 SEMA7A CPS1 PGBD5 VSX1 PLIN3 OAS2 PYHIN1 ODAM SLC25A30 ELFN2 PANX1 IL11 VPS41 MT1A PHYH NANS ITGB3BP PCDHGA10 SNORC CPVL PGAP4 SCG5 CALCRL TBC1D4 ZBTB47 MBOAT4 SLC9A2 UBE2T CCN4 ZNF16 CNKSR3 MYO7A C19orf73 TRPM7 SEC61G NBPF3 DYNLT5 GSTA1 LTBP1 CYP2C9 LIPA UCK2 ACKR3 RADX TMEM139 TEAD4 YRDC CCL23 ZSCAN30 BTBD19 PECR F11 NOP16 CHRNA4 CYP4F12 REPS2 CLEC4M OOEP SMN2 HS3ST2 PGLYRP2 TBX3 EXOC3L1 ASPDH EYA2 TENT5A RNASEL AKR1B10 PRAMEF15 FCGR2C CBX2 CRHBP DPYSL4 MOBP C11orf96 CCL2 THOC3 WBP1L STAB1 TRANK1 M6PR RPS2 PWWP3B NKD2 SLC37A2 SMIM12 RDM1 HECW2 PTMA DPEP3 PRIMA1 DMC1 GRAP PLAAT4 NNT SQLE ZNF593 PIERCE1 TMEM185B SGCB ALG2 KCNK13 SARM1 PXMP4 PRR4 EIF5AL1 ENTPD8 CLCN4 SIK1 HGFAC KCNH7 KLRD1 BAIAP2 S100P KCTD1 ZNF607 SPATA18 FOXN4 LYVE1 SLC35F3 ALPK2 GABRE SLC7A8 ZNF440 HADHB CEACAM21 PHC2 WDR31 SLC31A2 IL33R MT2A MT1M LRRD1 LRRC56 PHETA1 CILP MT1X UBXN6 ZNF41 PKIB CISH CD163L1 OGDHL MYLK SERTAD2 CDC42SE2 FGFR4 HNRNPA1L2 FICD IYD C20orf202 CNDP1 FABP1 GM2A PANK1 UQCC4 HDDC2 CAV2 PIGBOS1 SUSD3 BUB1 NFATC2 SPINK5 PDE6G TMOD1 NR1H3 CFAP45 IFIT2 ADGRF5 RACGAP1 EPHB1 MRTO4 SLC25A1 SH3BGRL2 GYG1 CNTN3 RASD1 DBH CTSH TM4SF18 MS4A7 ARHGEF10 RARA SDC4 PUS1 CRISP3 CNTNAP2 PTX3 TIMM23B TM6SF2 LRRK2 RESF1 GSTA2 CALU PPFIBP1 ANO3 PTPRZ1 CYP2J2 ELF3 ATF7IP TIPE3 FDFT1 ALDH1L1 MSH3 GFAP PLCD1 ADM TSPAN7 SLC2A4RG SELENOP EFCAB7 HAMP HADHA PBDC1 TLCD4 ZNF117 AOAH NEURL3 PDE4DIP MERTK CHRAC1 REEP1 SERPINA4 ZC3H10 FRMD6 TLCD2 HES1 SF3B5 UTS2B DPH2 EVI2A ZNF91 TATDN3 SLC25A28 PCP4 HSF4 GNL3 IFIT3 DGLUCY MRO GPM6A LBHD1 SIGLEC12 HMGB3 TAGLN2 SCGN TIMP2 RNF126 NDC80 ACOT4 LRATD1 SH3RF3 ZNF671 DCST2 HSPA1L VWA1 EWSR1 EVPLL GDF3 CFAP74 ZNF366 PCLO SLCO2B1 RORB DCDC1 CDK6 ZNF419 PPP1R10 RASL11A GPR135 ZNF680 ANKRD33B RCE1 SRSF3 NUDT6 DHRS13 SLC38A4 TOP2A MOGAT2 SPATS2 TARBP1 IL20RB L2HGDH GATA6 ALDH1A2 BLTP1 BIVM DEPP1 ADAMTS4 SV2B C3orf85 ZNF138 UGT2A3 BMP8A SDF2L1 CHMP2B KDR HEMK2 DOP1B TRPC5 SREBF1 GPX8 ODC1 TXNDC16 ADAMTS17 ACTRT3 BOLA2-SMG1P6 OLFM2 ZFP14 RHOJ NFKB2 GPR160 HVCN1 ANKRD55 MTFP1 BCL2L2-PABPN1 NCAPD2 MEGF9 ESS2 SRR ETS2 SULT1E1 POC5 ME1 NFATC3 PCDHGA8 RAB8B UGT1A3 GALNT14 MAP1LC3B2 GOT2 KATNAL1 BPNT1 FRK TRAPPC9 EFNB3 ZNF248 ACADL PRPF38B PUS10 DRC8 DNAJC12 HOXB7 PTPRO TMED6 XIRP2 SLC51B ZP3 KCNMA1 OTOF LILRB5 PBX4 HMMR GSAP RNF186 SIRPA GIMAP5 ERICH5 PTGR1 SNRPA1 HOMER1 HPS3 RAB42 CPLX2 ACSF2 COL4A5 IMPG2 KLHDC10 ITGAD SEC61B MAD2L1 KLB BIRC5 PTCHD3 ITGB7 THBS1 FKBP1B ERAP2 AGO3 NEIL3 GRAMD4 CCDC74A KIAA1549 ERVFRD-1 SORL1 IL10RA DAG1 AKR1D1 SLC7A7 IFT57 IFT43 BHLHE40 NTN4 TMEM169 FHIP1A STARD8 PCYOX1 DZIP3 CTAGE8 TIMP1 SRM CCDC85B PRRX1 C1S KLF12 MPDZ HELZ MED9 ALKBH3 IER3 ENO3 LYRM1 PHKG1 GREB1 NUTM2E TMEM170B MSTO1 XKR8 TMEM177 FABP4 BAAT EIF5A2 DTNA ABCC5 CH25H RHEX NDRG3 ARF1 UBAC2 TEAD1 CLEC18A TFPI CPED1 SLC10A1 ARHGEF33 FOXK1 GALT UHMK1 NPBWR1 CNBD2 PIGN OAZ3 INHA RANGAP1 NEMP1 CCDC15 MS4A4A ALPL YIPF6 EHD3 PYROXD2 TMEM116 PCDHAC1 ZNF446 TEX15 CDC42EP2 ACADM DUS3L PDF SHANK3 RFX7 NAGA CCNH NIPA2 FJX1 CLTB GDPD1 GTF2I NAT1 SOD2 PMAIP1 PDE7B SLC16A13 PTPN4 CIB1 FPGS NXT1 MYC LHX9 ABHD6 XIAP ACSL1 ALPK3 C2CD4A SLC50A1 KANSL1L G6PC1 IRF4 MOCS1 LRRFIP1 C1orf162 TMEM52 MRC1 SLC25A42 NFKBIB TYMP HM13 USP51 MAFF FHL2 GSDMB RBAK-RBAKDN C1orf116 GLDC LRP2 CFAP251 LYPD2 CCNE2 LDLRAD2 KCTD14 DENND4C ZC3H12A ZNF425 GIMAP2 FCRL6 ATRNL1 ABCC6 CDC25C TEAD2 ITPRIPL2 AMN ZNF460 TMEM147 ATAD3A MNT TMEM44 SLC30A7 LPIN1 DHTKD1 ZNF165 DHFR HSDL2 BUB1B UGT1A6 PVALB F2RL2 TBC1D9 TAX1BP3 HPGD ADAD2 EDA HMGCS2 IL13RA2 ASNS EPOP GPR84 TM7SF3 EXOSC4 TUSC1 SH2D5 NUF2 GTPBP1 FTSJ1 DKC1 GPATCH4 PIGA G6PC2 EPB41L4A OR7D2 CREB3L1 ZFAND2A MICALL1 RASSF6 TSPYL2 SLC16A7 OXER1 NOL4 CLYBL PAPPA MAP4K2 ZDHHC9 IL15RA APOA5 ADRB2 GUCA2B PSPH TM7SF2 LSM8 MANBA CDH13 ACACB RC3H1 CORO7-PAM16 PDCD5 SPATS2L SOCS1 ZNF333 ACSS1 RDH5 DMRTC1B HMGA2 RRP7A SYNPO2 GAL3ST2 TMSB4Y IRAG2 TMEM63A

Column: Table3.XLSX-Sheet1-Table_S3_Overlapping_genes_log2foldchange_0_5_or_-0_5; Table3.XLSX-Sheet1-Unnamed_1
Caption: Click here for additional data file
Genes (134): MS4A6A RAPGEF4 AMT MACROD2 COL5A3 PRC1 FAM171A2 SLC20A1 EHHADH CMBL SSH2 MOB4 KCNK5 MAP2K6 PLEKHA2 G0S2 DUSP23 POFUT3 TNFRSF12A IL1RN PID1 PNPLA3 LENG9 ALDH1A1 RAMP1 KIRREL1 GABRB3 PCDHGB5 GADD45G PLA2G7 CYP46A1 SLF1 SLC16A12 P2RX7 HDHD3 TMTC2 SLC34A2 UPP1 SLC22A4 SLC14A1 SERPINA3 WNT2 HILPDA CYP26A1 LGALS4 TOMM40L APBB1IP OAS1 CDK1 BCL3 WNT5B PCBP3 CD36 PIM1 TRPV4 BBS9 IGFBP2 SEMA6A SLC25A25 SOCS3 CCDC125 SLC7A1 BTNL9 SULT1C2 ICAM1 IL18BP CYP2B6 MME SULT1B1 CLEC1B CYP4A11 JPH1 GPR137C FCGR3A SULF2 RHOD MSMO1 SLC2A6 ESRRG HDC PDK4 BHMT2 PPP1R3F PPP1R3G DMGDH RIC8B TAT SDS GRAMD1A CYP39A1 PDGFRL DPM2 MAP3K8 PKLR GJC3 C4orf33 PIM3 DOCK10 RGS16 C11orf98 SLC5A6 CSRNP1 GREM2 SDC3 DPF3 ABHD15 SUCNR1 ITGB2 GDA PPM1H SYNGR2 PLA2G15 RDH16 UGT1A9 SORBS3 CYP2A6 CKAP2 KCNAB2 DUSP1 DNAJC1 SACK1D ETNK2 USP18 PIEZO2 ABCA2 PCLAF ILDR2 GTPBP2 ESPN TLE3 THNSL2 VSIG4 PEG10 MAN1C1

Column: Table8.XLSX-Sheet1-Unnamed_6
Caption: Click here for additional data file
Genes (1895): PLD2 RPS3A RPS17 EPO ID4 NUDCD3 SETD5 SYPL1 INTS13 CR2 RAD52 COX16 GOLGA5 COPS8 AKIRIN2 NEDD1 IREB2 HEY2 GABARAPL1 MMP10 CEP76 SLC8B1 CLN8 ZNF32 PDCL2 MRPS35 THAP2 AOC2 LAMA5 RBX1 UGCG KLK6 EPM2A DDRGK1 CTSB KIAA1586 OR2L8 CRNKL1 PM20D1 TM9SF3 ZNF570 ATF2 SERINC5 DNAJC27 ESR1 CHRM3 OSGIN2 SLC35E3 GALNT1 AIDA RAN TRMT10A ANO5 TIMM23 S100A1 RAB3IL1 S100A10 PAK2 ZNF770 GHITM TAF2 SRSF3 TET2 HOMER1 C10orf62 ZNF587 MOB1A LY6G5B MMGT1 LARP4 STAMBP ALYREF RBM22 DMAP1 EHD3 MYC ELF5 CEP72 TSG101 FAM193B PKD1 SLC6A1 VMP1 RPS6 RIMOC1 RPS15 CLDN14 COQ9 F5 LSM1 ACAP3 OPLAH IP6K3 SULT1C2 PLK2 EIF4A3 THEM5 SLC25A38 IKZF4 OR6C2 RB1CC1 NEIL2 PPCDC SRD5A1 SMPD2 MRPL40 PSMB10 SOX7 PTOV1 ALS2CL TRAK1 DTNB PAWR GTPBP10 PCLO ZNF611 C20orf96 SUFU DVL2 DHODH ZNF644 SMU1 DCUN1D5 LZTFL1 DUSP1 CUL9 FARSB ACSM2B VTCN1 RNASE8 CORO7 ACSBG1 MRPL9 THG1L NEURL4 NUDT16 LGALSL FAM217B MACROH2A2 MTFMT MLLT11 MXD3 TRMT5 SRP14 FASTKD3 GNAQ ACTR3 TMEM179 KNSTRN MDH2 THBS3 ONECUT1 GPD1 UBA2 UQCRC2 MMP8 ANKRD33 CD151 BDH1 OR6N2 RINT1 BCAR3 TFPI XPO1 SH3D19 OR5M10 IFNAR1 ANKS1B CABP5 PARVA AURKA REN SRPX OXT CHCHD5 DCAF5 EHMT1 SAR1B TELO2 ZIC4 UQCRFS1 STXBP3 CSNK1A1 SIGLEC12 THAP5 GMFB STEAP4 ARHGAP26 PPP1R3C CCAR2 TTI1 CDH2 FAM171A1 THRB SNX13 PGM2 GLB1 CPSF4L RBM19 WFDC9 UBE4A AVPR1B PRKD2 RCN2 SLC4A5 IGFBP1 TMEM184C APOA1 ILF2 SLCO1B3 GLRX5 MORN2 ING5 PCMTD1 NDST2 TNK2 TM6SF2 USP16 CALML6 PPP2R5C SERPINC1 NPW HMX1 IER3 HSD17B2 FLT4 SWSAP1 IL5RA ARHGAP5 MAN2A2 PON3 EIF3K RPF2 ENAM TOM1L2 NUP210 CHRD CFAP20 KRTAP10-11 DLGAP2 TSPAN3 RASA4 CUL7 B9D1 DCTD PKD1L1 METTL22 TMEM263 MAT2B RBM8A SMAD6 CKAP2 SPATA25 C5orf22 GTF2A1 CFHR5 ERH PTGR3 FAM204A ANKRD52 SDS NPM2 NAT9 ZFR KRTAP5-8 CYP39A1 KRTAP10-10 NDUFA8 HSD17B11 ZNF440 P4HA1 XAF1 PROS1 ANAPC2 NOS3 MAF TUBA1A LTAP1 OPALIN HDC CHPT1 HACL2 PRPF3 CCNE2 ABHD13 VAPA ATPAF1 DHX40 POLR1C ALG14 ACOT12 SLC33A2 LZIC OR51I2 MLF1 DNAJC16 OR6F1 ANGPTL3 RFX8 SEMA4D APPBP2 PRDX3 FASN FLCN SLC30A5 RAB2A FOXM1 MED19 ANTKMT HAPLN4 CTNNAL1 DENND6A RARG TSPAN6 TMEM9B GCKR TMED5 ZNF599 CAND1 SYAP1 LPAR5 MAGEE2 CUL2 FRMD8 RXRA AEN TWF1 PSMD6 SESN1 SCGB2B2 WNT2 FBXO33 C5orf47 MYD88 BKGD TXNL4A CAB39L SMG6 GALNT8 KCNK9 EMC4 PIDD1 BLMH ARVCF NPL PDP1 SELENOO UBR7 ERICH5 MIMS2 CGRRF1 TRMT10C EIF2S1 ZSCAN18 TIPARP DNAJC22 FAM76B SEMA3F SUB1 COA7 NPRL2 MTX1 PTBP3 ELOC SNED1 TMPRSS11D ZFP1 FSCB SATL1 ADISSP ERC1 DDR2 FAM177A1 NCAM2 DNALI1 INTS3 SLC2A9 KMT2D DCPH1 NAT2 SRCAP DPY19L4 COX7C SULT1A2 ETF1 GIGYF1 SUZ12 FGF8 KIAA1755 TMEM245 TMEM237 RCHY1 CEP20 TIAM1 KLK3 PITPNM3 C18orf32 FILIP1L CEP70 HCCS MAGIX FSAF1 SNAPC1 SMARCA5 SAV1 LIPN BTN3A1 MTG2 PXMP2 SIKE1 RTN4RL1 NDUFAF1 FAM180A SEM1 TSEN2 TMEM248 UPF1 OSBPL11 ZNF347 TBC1D24 CCDC136 ARHGAP11A NFE2L3 MAPK1IP1L BEAN1 RSL24D1 STYXL1 PTMS DEGS1 ARPP19 NR1I2 KCTD10 THUMPD3 DIP2A NAE1 OPN5 CDC5L VPS26B API5 DNAH1 SLC38A4 TGIF1 SEMA3G OR6Y1 RGS9 ANAPC16 CDC42SE2 CNOT6L LCMT2 ARV1 MRPS25 E4F1 AARS2 AP4S1 SLC10A2 CDK15 VDAC1 DYNLL2 TMEM106C CPNE3 THOC7 ILDR2 EXOSC4 KIFC1 TMEM87B MRPL22 ISCU CXADR PDE7B ZNF675 CCDC82 ECT2 PDS5B ZFP3 RSPO3 QPRT GTF2B CCNT1 LIN7C DNAJA2 LSM6 RIDA MRPL1 CDH19 PSMD12 BMP8A ARFGAP1 CWC15 FBXL20 EIF3F COPS2 COX20 COQ3 ATP5F1C FAM209B NELFCD SERPINA11 RXRB EHD1 TBC1D9B ID3 GPN3 SIN3B VSTM4 CD46 BMI1 PANX1 SLC16A4 SLC35D2 PRPS2 EIF5 RBM4 SGSM3 CFHR4 ZNF28 BRK1 IDH3A YTHDF3 TM4SF19 ZNF446 NEDD4 QRICH2 CDAN1 CCDC68 CHRNA4 LRRC3 OR5D18 GPN2 TNFRSF11B BET1 RNF185 OR4F6 KRCC1 SIX6 COL18A1 LSM7 BNIP3 RARRES2 LIMS2 KLHL9 F10 COPS4 RPL22 CCL24 ZNF331 P2RY2 ADAM7 ATP5PD UBQLN1 MOV10 ABCC6 ETV1 USP54 SUPV3L1 ATG4C ANAPC4 URB2 MOV10L1 ENPP4 ZNHIT1 RANBP6 STAB1 SIGLEC14 CDKN2AIP FLG2 NFE2L2 GNPNAT1 ZBTB40 RHEB IDE TMED6 SOCS4 PAK1IP1 PLEKHM3 ZNF816 ZNF548 FBXO17 LRIF1 SEZ6L2 LIPG FITM1 ATP2A1 MLXIP LENG8 GPATCH4 MCL1 FBXO5 OTC RARB MYO15B ZZEF1 PITPNM2 SMG5 MYG1 VWA3A LIN9 EBP MANEA YIPF7 TTC9 OR4C46 NADK PRELID3B AP5Z1 ERLEC1 RFPL1 SACK1D DEFA5 MOSPD1 AMIGO2 FBXO40 TNPO2 VAMP3 PHAX INHBC OR2T1 TNIK RPS27L CCNB3 RETREG1 CLDN17 FKBP14 TMEM47 RBP5 FLRT3 PLEKHA1 CCDC59 LMBRD1 ZNF90 NCKAP5L SNX14 SCARB2 RBBP8 F13B EWSR1 CTNNBL1 LTN1 LRRC40 ADGRE2 SETD9 DET1 ANKMY1 PAPPA2 KRABD2 MTRF1L COQ10B CD40LG KRTAP9-1 TM4SF4 C10orf88 NUBPL OR52H1 EXOC7 STAG2 MBTPS2 CDC14B PLIN4 ASPSCR1 MT1H PKD1L3 DIMT1 DDX52 MYNN MEP1B RAP1GDS1 CPS1 CCDC149 TNFRSF14 ZMAT3 SCNN1D ZNF560 HIGD1A DPM1 MYL12B CCL2 WASF3 LIX1 LYRM7 CCT4 PIP5K1C SHROOM1 JAG2 RNASE3 IRF8 TMEM25 BTF3 LHPP HDAC10 EPPK1 PRORP EPC2 CFAP126 ABRAXAS2 D2HGDH MAP3K19 CMTR2 PHRF1 ZNF214 TCP10L KDR UBE2E2 AP2A2 ANKRD23 PPM1K SMG9 CLDN34 TRMU IL2RB CWF19L1 CCNB1IP1 MPC2 NRG1 DNAJB4 BPNT2 KCNC4 RIOX1 RAMP3 GSDMB EMC3 KLHL22 ADCK5 CASZ1 MTF1 RIPK2 RBM7 PPP2CA RC3H2 MSANTD3 RFC2 RAB35 TAT TAF8 KRT8 SLC25A3 PDLIM5 MGAT1 SGMS2 ZNF470 IL6ST RND3 CCPG1 GBF1 VPS52 ATP5MK COX6C DPH7 PPP2R2A OR51Q1 ARSJ SIRT1 NUTF2 SELENOP IGSF9 GPR137B ATP1B1 TSC2 PARP8 TSPAN5 RAB11A NFATC2IP HIRA TCAF1 MCTP2 CAPZA2 BBS7 FCN2 TLCD4 RAB5A SCRN2 HNMT C3orf18 TMEM14C PCSK9 CDC37L1 RANBP9 PHF12 SLC51A PIK3R4 CSGALNACT2 NUP54 IAH1 NUBP1 SPRYD7 EIF5A2 ATAD1 TAF9B USP6NL CDK10 PHLDA1 EPHX2 IKZF5 SLC60A1 MOB4 PICALM DRG1 MRPL16 PEX2 LGR4 TUBA8 SLF1 ELF1 UFSP2 RELL2 ZNF639 LAMTOR2 SUCLA2 APTX TEAD1 CNOT2 MBOAT4 HDAC1 SERPIND1 TBC1D15 EMC7 MBNL3 LAMP2 RAB21 ZNF512B LCLAT1 PABPC1L SLC39A8 CAB39 NMUR2 TAPT1 TMC3 CYP11B2 ISCA2 OTUD4 RNF170 PRXL2C IFFO1 TTC7B SREK1IP1 SNRNP70 DUS3L NBR1 PDLIM3 DGAT2 ACSL6 SNRPB CLCN6 CADM2 RSAD1 SBF1 EFNB1 SLC38A6 PCDH20 CD24 LAYN UBE2A SMIM15 LNPK TMEM268 ARSK RND1 RBMX2 GPCPD1 ADAM10 DCSTAMP USP35 PPARGC1A SQLE SELENOW ABCB11 POLR2K PARP10 MTFP1 DNAAF2 ZXDC ACTL6A ATXN7 B3GNT6 CLN5 C21orf91 LRGUK ATP5PF CFAP44 PRMT5 FHIP1B CPTP KIF1C TYW1B BCKDHB AQR MBOAT1 MRPL42 FAM43B NR2F6 ITFG1 FAF2 TCIRG1 RRM2B MFAP3 IL18BP RPS13 TM9SF2 CENPK SLC28A1 SCFD1 OXNAD1 HSPA13 KIAA1143 NAP1L1 SYMPK FH TLE1 NCK1 ZFAND5 BUB3 OR2C1 KMT2A TBX3 EEF1G UFM1 PTGIR MRPS27 NUDT21 DLAT BMP1 SLC19A2 SGSM2 GRK2 CDPF1 HMGXB3 TTC7A GKN1 PHTF1 LIPE NDC1 HOXB6 CPB2 SOCS6 FAAP100 B3GALT2 NUDT5 CD58 UBXN7 ZNF480 PSMA6 HBB UNC5CL MBIP HNRNPLL MMAB POLR2M COQ8B MRPS31 CNOT7 GABPB1 NIPSNAP3A CLEC4M TTC33 ASPG KGD4 INTS1 GTPBP2 DCPS TP53BP2 MIGA2 PRELID1 CCR7 NLRC5 TMEM175 DCN C14orf119 DBT MAN2C1 GARIN5B TOR3A PURA APOO TYMS KBTBD2 UBXN10 SLC45A3 BRD7 KLHL15 SLC6A13 UBN1 ARL6IP1 KAT2A ARHGAP27 CHP1 STK24 TTC39C DARS1 CCT2 PCSK7 MYO1B KNL1 GDF15 NUMBL SYT7 MRM1 ADAT2 RPL34 ABCE1 TMEM209 RPL9 BMAL2 KANSL1L ITIH2 KAT5 TOR1AIP1 ZNF69 ARHGEF40 ADGRG7 MAP4K3 CDC42BPB FAM193A ZCCHC2 CTDSPL2 NMNAT3 CCDC17 GNAO1 HSD3B1 SEC62 CARS2 NPC1L1 PMPCB OMD CYFIP2 RPP14 ACO1 NSD2 GATC MYO9B ZMYM1 HOXD3 HAGH HIKESHI NUDT12 CDH12 GLTP LMCD1 AR ZFP41 SVOPL SCAMP1 PLEKHH3 SZT2 AKR1C8 BUD31 SMNDC1 TTC31 RNF139 ABCC3 TUB ITGB1 COX5B PRSS53 SLC35E2B OSER1 HARS1 TGFBR1 ATP5MJ SLC26A11 POLM MRPL13 UNKL ZFAND6 MAPK8 C15orf61 ZNF276 MED21 CHN2 CCDC91 CIBAR1 BRMS1L TRHR H2AC13 WDR90 ERP44 H2AZ2 HOXA6 MTMR4 OBSL1 SFSWAP IFT57 SLC7A13 BUB1 IFT81 SEC63 VKORC1L1 CNEP1R1 TRMT2A SVOP ABCB7 SNRPC ACTMAP HBZ BLOC1S6 NDRG2 MINPP1 C15orf62 ZC3HAV1L TDP2 MED1 KRTAP5-9 AP5B1 PJA2 AP3S1 ATP13A3 CCNQ ARL5B FAM47E SUCLG1 CDC42 UBE2Q1 SEMA6A CORO1C ENHO EIF3L SLC2A12 VPS29 TRMT2B SREBF2 PATE1 MEIOC ZNF454 MCCC2 ADAMTS10 MAGEC2 IGHMBP2 NRIP3 NISCH DYRK3 PDLIM1 EEF1D PROSER1 MAPK8IP3 ARL5A AADAC ZSCAN26 RSKR ZKSCAN5 ISG20 PRRC2B NXT2 SLC5A9 FAM91A1 MYH2 GNL2 TIPRL RUSF1 FAM194C GTF3C6 ACAA1 NUP188 TEP1 CYP20A1 RPL37A MRPL46 ABCA6 IFI27 PRKCI GRHL1 SMPDL3A TEX30 ATP1A1 KLF8 ANKRD18A MNS1 PPP6C PSD3 PRKCA CALCOCO1 ARAP1 NUP214 VARS2 LAMTOR4 TCP11L2 TSLIG3B CHST9 TAF1C CAPN15 MTRR HPRT1 EIF1 AGTR1 TSPAN8 COX7A2 FCRL2 ORC4 SRRD CCL28 FRMD6 CDCA8 OR1S2 MOCOS ICE2 TRRAP TRIM66 RAB32 IPO7 MORF4L2 SMO PLIN1 ASGR1 C8G NHSL2 ARL14EP CHRM2 SLC25A15 SLC24A1 C1orf21 CES3 EVL SPRED1 LMNTD1 ADAMTS13 KSR1 SOCS2 SLC25A40 TRAPPC4 VGLL3 SKIC2 PSMB6 SMARCAD1 UBA7 ZMIZ2 DNHD1 TMEM106B RAD51D TXN HDHD3 SUCLG2 SESN3 KRTAP5-7 RPL31 COPB1 EIF4EBP1 CHRAC1 BFSP1 TMEM192 BNIP3L TRIM36 SH3RF2 SNX7 STYX CELSR2 TUBB8 NOD2 ZNF70 CDK8 TUBB4A DEAF1 SDHAF3 BAMBI NCKAP5 ERGIC2 RAD9B SMARCC2 COX18 MRPL47 CDKN3 H3-5 NHSL1 DGUOK STARD3NL XPO6 RPL10A GRAP FURIN PIGG ATF6 RAVER2 ZMPSTE24 NUDCD2 PPP1R16A FEM1C ZBTB39 SCOC VTA1 GLUD2 HTATIP2 MICU2 DPH3 GPN1 SEBOX CAMSAP1 VPS18 TECPR2 IPO5 ATP6V1D CTIF LYPLA1 KANSL3 PACSIN1 EPOR KCTD16 MSMB HCN3 CA14 GALNT18 UBE2N DRC9 PSMD5 SLFNL1 HBP1 PEF1 SLC22A7 PGGHG DEFB131A GPSM3 BLTP3A RTKN SRPX2 TRIM56 HGF IRF6 DCUN1D4 MIDEAS TDO2 PATL2 SRC ZBTB6 ZNF670 PLPP1 RNF212 CSPG4 RDH16 PALS1 VDAC2 TMEM123 BMP10 METTL13 CCDC184 PNPLA3 G2E3 TMT1A RPL15 CBX3 PPA1 OR4C45 CHURC1 RABL3 OR7C1 SNAP23 EXOSC8 MYL12A RNF145 NAMPT TET3 MDK CAP1 CAP2 TRA2B SPNS2 FASTKD1 RAPGEFL1 USP42 TRIOBP PGRMC1 PPOX PDGFC VCPIP1 CTH UBE2I RTL8C FHIP1A ABCA4 ATF5 SLC5A11 ADGRL2 TMEM252 RCOR1 CFL2 NIPAL1 XRCC4 DIPK1A DCST2 LAMTOR3 ZNF230 TSC22D3 UBL3 SNRK MNAT1 SLC16A7 DEF8 C1GALT1 GEM LAGE3 BTBD8 PIGK SCUBE2 CEP57 POP4 TNFRSF10D CCNC CCDC120 MACO1 ANXA2 ZNF511 ZMIZ1 CREG1 DCBLD2 SLC15A4 DOCK5 HSD17B12 SPATA13 RET BCL2L10 KMT2B NDFIP2 EFNA5 TMEM63A MTCL1 ARIH1 SLC25A2 ZNF426 AP1AR TCOF1 TRANK1 CAPN5 PDCD10 HEBP2 PRLHR RAP1B HIBADH ACO2 NKIRAS1 COPZ2 UVSSA SLC30A6 VEGFA RPP40 ARL3 BAZ2A RNF123 CLEC1B IPMK SYNE3 CABIN1 MANEAL CCN2 SCAP PPP1R14A B3GALT4 PRKRA SMS CIT ALCAM BNIP2 XRN2 ECHDC2 POT1 ALDH1A1 C2CD3 DNAJB2 POMP UBE2W ZNF319 NEK8 EIF2AK4 UMPS MLPH ANO6 ATXN3L YPEL5 TRAPPC13 CAMK1D TBCEL PHF1 ASNSD1 PLXNB1 LPAR3 SQOR FBXL3 ARHGEF15 RNMT PCSK4 IFT27 ACTR10 GUCA1C DUSP14 HSD17B3 CHCHD3 ZNF222 UXT GOT1 SRRM2 THTPA SLC35A5 KDM8 LSM3 IRF7 MAD2L1BP RO60 PLEKHA3 PSMA4 SFXN5 TFR2 AUH SLC25A37 NIPSNAP2 ART4 SPCS3 SLC35A3 OMP COMMD1 CRK CMYA5 PIGX ODC1 INSL3 TOB1 ANKRD2 TBX20 AFMID ATF1 SELENOK STAM2 GRID1 GABARAPL2 ARMC10 GASK1A IL15RA FCRL1 PSMC6 IBTK TMEM134 MMP7 PPP1R2B THSD4 ARHGEF16 SLC6A2 GTF2A2 SURF2 KRTAP5-4 GCN1 PTP4A1 POFUT2 INHBE DDX18 KIFC3 IFT43 RYK C5 MDM2 TMPRSS2 MRPL19 ZSCAN25 RPL28 GSKIP MRPL21 KIF12 FUCA2 VPS26A KHK SLC67A2 SUGP2 PATZ1 SAFB2 NIPAL2 CSTPP1 GADD45A USP38 UBR3 KRT33A ASF1A TM7SF3 ACCS DNAI3 ITPRIPL2 MIMS1 GLA ZHX3 ELP4 OSBPL9 RSL1D1 HECTD3 MEAF6 TTC21A TNC PIGW TRAF6 GMPPB NEMP2 BLOC1S3 IFT74 PSMA1 ACBD4 MASTL ASB17 CFHR2 SNUPN RBCK1 LGALS9 GTF2E2 PHKG1 SLC66A1 SNRPD1 LBR ACSS3 MTM1 POC5 C11orf96 LURAP1L NNAT IRAK1BP1 DCUN1D1 RRM1 GALNT2 DMAC1 TECTA GNG12 RPF1 PRDX6 FAIM ABCG8 SHC2 TMC4 TAF13 GUCY2D RAPH1 DNAJC15 PCYT1A WDR91 UBE2D2 OR4Q3 TRIM3 SPG21 ABCC10 SPC25 ZSWIM8 AKIRIN1 NUP50 AP5M1 DNAJC8 ZNF256 PKLR COPZ1 ITM2B H2AC4 IL1RN ACMSD CLDN12 NPBWR1 PROZ KIF4A NEK7 MYO7A GPR157 OGDHL HAT1 RILPL1 CINP CFHR1 RECQL5 USP25 C1QTNF6 RPL14 PI4KB MAP3K20 SHANK3 MFSD1 ZBTB41 MCEE LTBP1 TIPE3 OR51B2 ZNF385D C16orf46 PDK3 GDPD5 ENGASE DBNDD1 CEBPA SLC38A2 SLC23A1 TMEM214 ZC3H15 KBTBD7 NUCKS1 ACACA ZFAND1 ALPK2 RICTOR XYLB NADSYN1 EML3 NLRP6 SLC39A5 PCLAF NDUFC2 RPS25 ASF1B NDUFAF4 KRTAP19-1 PPIL6 MRPL50 LEPROTL1 CHUK PRKCE PNPLA8 COMMD2 ZIC1 STARD3 SURF4 MUSTN1 BTF3L4 RPL27A PNPLA7 CXorf65 BHMT2 GGT7 VN1R2 ZNF830 ADSS2 AGRP ADRA1A CCNG1 SLC22A25 MKNK1 DSEL STOM PPP2R3B SPOPL MARVELD3 CYB5R5 LLGL2 CSN2 PSG6 MTMR6 ZNF260 PCID2 GOLT1B ARSG ZNF646 FKBP7 MAST2 THBS1 NAPRT KPNA5 TDRD3 SKA2 USP53 ANKRD46 TMEM203 GTPBP8 SLCO6A1 TCTN3 PSME4 CPD EIF2D ZNF133 ZNF236 PPP2R3C LAMTOR5 EIF1B FGFR3 ARFRP1 RHOBTB3 PAN2 PPP1CB CLSTN3 ZBTB48 RNF138 RAB9A COPS3 GNA13 KRTAP4-2 MED12L CLDN5 KCNJ8 STRAP NEBL MPND FRS3 METTL2B CFAP97 KLHL18 ZNF613 MYO7B PIGA KLHL11 CD164 CKS1B TOR1AIP2 EMP2 TCF12 POM121L2 HMGN4 DSG1 C4orf46 SKIC8 GARIN1A COL27A1 TOPORS GATA4 STARD9 RLIM KCTD15 USP14 SLC16A1 CERS6 MPRIP CDV3 MTG1 SKP1 INO80D NAGS WDR27 CDC50A RNF130 ISCA1 JAGN1 SECISBP2 CSH2 DOT1L EXOC5 CSAD WEE1 C9orf72 PGS1 LTA4H HIGD2A EYS TMEM272 DRC2 HILPDA SLC45A4 ZNF691 ANXA7 WBP1 CSRNP3 RAB18 MCU RPS11 SLC50A1 PCNP CISD1 TUBGCP6 KPNA3 CRIPT RIOK2 SMPD3 ALAD FOXA1 H3-3B PNKP OR7D4 DMTN BAIAP2L1 ORC3 TRAM1 LRRCC1 CASP4 YIPF5 GSTO1 SDCBP POLL ALG9 GPR12 RGMB BAZ1A ZNF711 SNTB1 UBE2B EIF4EBP2 MB GFOD2 FZR1 TERB2 CPSF1 OR52W1 MMADHC PLB1 ZNF845 RBM18 ZNF253 EXOC3L2 FBXO4 ARR3 AP1G2 LMBR1L ZNF585B ARL8B RPL36A PSMG2 KRT18 FBXO45 ARHGAP36 SEPTIN7 LGALS1 CCNY NMT2 GCH1 NDUFB4 DCTN6 KLHDC2 CENPT PAIP1 AKR7A3
